Gene lists read by software from the paper's tables and supplementary files (Rummagene). Names were converted to human gene symbols, whatever the organism studied; row order is not kept.

Genes (23): POLR3H MOCS1 KCNE3 NAB1 DDR2 PPP1R1A PRPSAP1 KPNA6 SRSF1 ASIC1 ARF4 PTPRT KLF2 ALDH3B1 CYP3A7 RBM25 CA2 UBE3A ITGA2B LMO7 MSH5 RAD52 UROD
Column: cam40002-0253.nxml--Symbol
Caption: genes to only 28 of them evidences the screening power of the proposed method. **Table 1**  List of the 28 genes identified in the first 10 frontiers of the proposed multiple criteria optimization (MCO) problemNAB1LMO7KPNA6ARF4DDR2PPP1R1ARAD52UBE3ARBM25CA2KCNE3LOC729991ALDH3B1CYP3A7PRPSAP1ITGA2BMSH5MOCS1PTPRTURODLOC100132707SRSF1KLF2ACCN2POLR3H

Paper: PMC3639664
